Paper: PMC4641507
Source: Rummagene, which extracts columns of genes from supplementary tables. Genes are given as human symbols even where the study used another organism, and not in the table's order.

Column: embr0016-1563.nxml--Genes
Caption: Primers for quantitative real-time PCRDKK1ID2AXIN2LEF1TCF4MMP7ACTIN
Genes (6): AXIN2, DKK1, ID2, LEF1, MMP7, TCF4
